Paper: PMC12227717
Gene lists read by software from the paper's tables and supplementary files (Rummagene). Names were converted to human gene symbols, whatever the organism studied; row order is not kept.

Column: 42003_2025_8436_MOESM1_ESM.pdf-21-Unnamed_0
Genes (5): SCNN1D, SCNN1G, ACTB, SCNN1B, SCNN1A
